Paper: PMC13772749
Gene lists read by software from the paper's tables and supplementary files (Rummagene). Names were converted to human gene symbols, whatever the organism studied; row order is not kept.

Column: v1.xml-Table_1-Marker
Genes (5): CCR8 SELPLG ITGA1 CXCR6 CD101
